Paper: PMC11162420
Source: Rummagene, which extracts columns of genes from supplementary tables. Genes are given as human symbols even where the study used another organism, and not in the table's order.

Column: 41598_2024_64297_MOESM3_ESM.xlsx-Supplementary_Table_1-Unnamed_1
Genes (100): PGF, RARA, STARD3, FCRLA, LILRB4, FCGR2A, HABP2, ALDH3B2, SIX3, PDGFRB, GNAO1, ADA2, FOXD1, ACSM3, GNAS, SRMS, INHA, BMP7, KAT7, AATF, PTRH2, CXCL5, SCUBE3, NKX2-1, ETV3, TRAM1, SRC, FGFR4, IL12RB1, MS4A1, CXCL8, TRIM7, CSF2RB, FGFR3, FCRL3, TYK2, GPI, MLLT11, PRAME, TPI1, STK32B, PRLR, PTPRN2, ALG8, NKX6-1, ASNS, HOXA3, ITGB2, ALDH3B1, POLR3K, PYGO2, IDH2, ESRRG, GAD1, FKBP1A, SLC20A2, NMU, HOXB13, IL19, ALMS1, POLR2I, ASCL1, FLAD1, MAGEA1, RIMS4, POU4F1, ENTPD8, PIK3R3, NECTIN4, CD177, TFDP1, FGF12, HMGA1, GTF2H4, CXCL1, ITGB7, STK38L, RDH16, ATP6V1C2, HOXB6, CXCL6, LSS, CDK4, PGS1, TLL2, PKN3, CBS, WWTR1, STK24, FADD, CEACAM5, NKX2-5, PPFIA1, CCNE1, FCAR, LRATD1, EIF6, RELT, APLP1, HDGF

Column: 41598_2024_64297_MOESM4_ESM.xlsx-Sheet1-Supplementary_Table_2
Genes (71): TYK2, ALDH3B2, FKBP1A, FGF12, HDGF, NKX2-1, FGFR4, FCGR2A, PRAME, PGF, GNAO1, CXCL1, STARD3, PPFIA1, CEACAM5, PYGO2, GNAS, ACSM3, CCNE1, ASCL1, INHA, ESRRG, TFDP1, CBS, FCRLA, FADD, MLLT11, ATP6V1C2, STK24, MAGEA1, ASNS, IDH2, PRLR, STK32B, FCAR, HABP2, ALDH3B1, IL19, SIX3, SRC, BMP7, TRIM7, AATF, PTPRN2, CXCL6, GPI, RARA, FOXD1, HOXB13, TRAM1, CXCL8, PTRH2, PDGFRB, NMU, ETV3, WWTR1, CD177, RDH16, NECTIN4, CDK4, PGS1, POLR2I, RIMS4, STK38L, ITGB2, SLC20A2, POLR3K, MS4A1, NKX2-5, HMGA1, LRATD1
